Gene lists read by software from the paper's tables and supplementary files (Rummagene). Names were converted to human gene symbols, whatever the organism studied; row order is not kept.

Genes (7): CASP1, CTSD, GAPDH, HMOX1, NAMPT, PYCARD, ZFP36
Column: fimmu-15-1372303.nxml-Table_1-RNA

Genes (6): CASP1, CTSD, HMOX1, NAMPT, PYCARD, ZFP36
Column: fimmu-15-1372303.nxml-Table_2-Genes

Paper: PMC11272566
